Paper: PMC7171701
Source: Rummagene, which extracts columns of genes from supplementary tables. Genes are given as human symbols even where the study used another organism, and not in the table's order.

Column: NIHMS1579844-supplement-Supplementary_Table_2_UPDATED_JAN_2019.xlsx-Sheet2-Gene
Caption: one other gene that may be contributing to the patient’s phenotype (Tables S1 and **S2**)
Genes (5): BRCA2, DNM2, FLG, LDLR, TNFRSF13B
